Paper: PMC5638138
Source: Rummagene, which extracts columns of genes from supplementary tables. Genes are given as human symbols even where the study used another organism, and not in the table's order.

Column: v1.xml-Table_2-Kinase
Genes (17): EPOR, ABL1, TSLP, NTRK3, FGFR1, PTK2B, ABL2, DGKH, PDGFRA, JAK2, CRLF2, TYK2, CSF1R, BLNK, PDGFRB, FLT3, IL2RB
